Gene lists read by software from the paper's tables and supplementary files (Rummagene). Names were converted to human gene symbols, whatever the organism studied; row order is not kept.

Genes (9): GSDME MSRA MRPS5 MYDGF ACTR1A HPRT1 DNAJC11 ACIN1 SLC1A4
Column: mmc3.xlsx-9_common_Proteins_of_ABC_sets-Protein

Paper: PMC11305300
